Paper: PMC13598364
Gene lists read by software from the paper's tables and supplementary files (Rummagene). Names were converted to human gene symbols, whatever the organism studied; row order is not kept.

Column: v1.xml-TABLE_2-Gene_name
Genes (8): ACTG1, ATAD2, HRG, TIMP1, KRT36, ITIH3, HBG2, GPLD1

Column: RMB2-25-e70099-s001.xlsx-LC_ESI_MSMS_data-Unnamed_2
Genes (122): VTN, ECM1, AFM, TIMP1, APOA1, CP, F2, AZGP1, ITIH2, SERPINA4, CA1, CRP, ACP3, SLC4A1, FETUB, PZP, APOC1, LRG1, C8G, ORM1, C5, C3, ATP6V0C, SERPIND1, C8A, HP, PGLYRP2, CPN1, RBP4, KLKB1, HSPG2, CA2, HPX, SERPINF1, FBLN1, KRT36, A2M, CFHR1, A1BG, AMBP, KNG1, LGALS3BP, SAA4, LUM, TTR, SERPINE2, ALB, SERPINA6, APOA2, APOE, HRG, C1RL, ATAD2, C9, ATRN, C4A, HBD, C4B, HBB, PLG, TMEM198, SERPINA7, FGG, GPLD1, ITIH1, C7, FGB, GC, F12, STXBP5, CLEC3B, ITIH4, FGA, SHBG, AGT, APOC3, APOD, C4BPA, KRT1, CFH, CAT, GAPDH, SERPINA3, APOH, C8B, C6, CPB2, SERPINC1, C2, APOA4, CLU, CPN2, KRT2, ORM2, CFI, FN1, GPX3, SERPINA10, PRDX2, CNDP1, SERPINA5, SERPING1, HBA1, APOL1, APCS, APOB, LBP, CFB, APOM, KRT9, APOF, HPR, PROS1, TF, SERPINF2, GSN, PON1, SERPINA1, IGFALS, AHSG, KRT10, ITIH3
